Paper: PMC10323956
Gene lists read by software from the paper's tables and supplementary files (Rummagene). Names were converted to human gene symbols, whatever the organism studied; row order is not kept.

Column: ao3c03406.pdf-59-C15
Genes (11): BBS9, C12orf57, C2, C3, C4A, C5, C6, C7, C9, PLAC8, SUPT20H

Column: ao3c03406.pdf-60-carbon
Genes (9): BBS9, C12orf57, C4A, C5, C6, C7, C9, PLAC8, SUPT20H
